Paper: PMC3762332
Source: Rummagene, which extracts columns of genes from supplementary tables. Genes are given as human symbols even where the study used another organism, and not in the table's order.

Column: elife00726s001.docx-1-Transcription_factors
Caption: We selected a total of 154 DNA motifs (**Supplementary file 1A**)  (A) 154 CpG-containing motifs tested on our protein microarray. (B) List of transcription factors and cofactors available on our protein microarray. (C) Transcription factors and cofactors binding to methylated DNA motif(s). (D) KLF4 binding methylated 6-mers with CpG at the center position obtained by integrating KLF4 ChIP-Seq and methylome data in human H1 cell. (E) Information of loci (L1–L5) tested in Figure 4C–F: genome locations (hg18), sequences, ChIP PCR and bisulfite-sequencing primers.DOI: http://dx.doi.org/10.7554/eLife.00726.026
Genes (152): AATF, ABT1, ARGFX, ASCL3, ATMIN, ATOH8, BARHL1, BCL3, BCL6B, BCOR, BRF1, CDCA7L, CEBPD, CLOCK, CREB3L3, CRK, CUX1, DDX20, DMRT3, DNM2, DUX3, E2F6, E4F1, ELF2, ELOB, ENC1, ESRRG, EYA2, FKBP1B, FOXH1, FOXP1, GATA3, GLI3, GSC, GTF2H3, HES6, HINFP, HMGB1, HOXA11, HOXB9, HOXD4, HTATIP2, IKZF1, IRF2, IRX6, JADE2, JUN, KDM4D, KLF15, KLHL14, LARP1, LDB1, LHX6, LZTR1, MAGEA8, MAGEF1, MAGEH1, MAP3K7CL, MED15, MED6, MEF2D, MID1, MLLT1, MLX, MTA3, MYCL, NCOA2, NCOA6, NFAT5, NFIC, NKX2-1, NPAS2, NR1H4, NR2C1, NR4A2, OVOL2, PAX9, PITX1, POLE3, POU6F1, PRDM14, PRR7, PSMC3, RARA, RBPJL, RFX3, RNF113B, RORC, SALL2, SCML1, SERTAD1, SIX1, SMARCA4, SNAPC5, SNIP1, SOX30, SPI1, SSX3, SUB1, TAF11, TAF9B, TAL1, TBP, TBX6, TCF7L2, TERF2, TFCP2, TGIF2LX, TMEM175, TNF, TRIM24, TRMT1, URI1, VAX1, VGLL1, WIZ, ZBTB1, ZBTB32, ZBTB49, ZCCHC3, ZFP42, ZIC4, ZNF10, ZNF107, ZNF143, ZNF175, ZNF219, ZNF230, ZNF257, ZNF277, ZNF302, ZNF333, ZNF366, ZNF408, ZNF436, ZNF454, ZNF484, ZNF502, ZNF526, ZNF554, ZNF566, ZNF584, ZNF608, ZNF630, ZNF668, ZNF688, ZNF707, ZNF764, ZNF79, ZNF92, ZSCAN21, ZSCAN9

Column: elife00726s001.docx-1-Transcription_factors_1
Genes (151): ACAD8, ADNP, ARID3A, ATF1, ATOH1, BARX1, BCLAF1, BRF2, BRPF1, CBFA2T2, CDK5, CDR2L, CEBPE, CNBP, CREB3L4, CREBRF, CRY2, CXXC1, DEAF1, DMRTC2, DRG1, DZIP1, EBF1, ELF3, ELOC, ENO1, ESX1, EZH2, FHL5, FLII, FOS, FOXC1, FOXI1, FOXP2, GATA4, GLI4, GSC2, GTF2H4, HBP1, HESX1, HIRA, HMGB4, HOXA5, HOXC10, HOXD8, IKZF2, IRF3, ISL1, JADE3, JUNB, KHDRBS1, KLF3, KLHL29, LAS1L, LDB2, LITAF, LZTS1, MAGEA9, MAX, MBTPS2, MED7, MEIS1, MID2, MLXIPL, MTF1, MYCN, NACC2, NFATC1, NFATC2IP, NFIL3, NFKBIE, NKX2-3, NPM1, NR2C2, NR5A1, OLIG1, ONECUT1, PAXIP1, PDLIM4, PITX2, POLR3K, POU6F2, PRDM15, PRRX1, PSMC5, RARB, RCAN1, RFX4, RNF114, RUFY3, SALL3, SCML2, SERTAD2, SIX2, SMARCB1, SND1, SNW1, SOX5, SPIB, SSX4, SUMO1, TAF13, TAL2, TBPL1, TCEAL1, TET3, TFCP2L1, THAP3, TMIGD2, TRIM25, TSC22D1, TUT7, VAX2, VGLL2, XBP1, ZBTB11, ZBTB33, ZBTB5, ZEB1, ZFP1, ZFP64, ZIM2, ZNF124, ZNF146, ZNF177, ZNF2, ZNF22, ZNF232, ZNF28, ZNF304, ZNF334, ZNF37A, ZNF41, ZNF44, ZNF461, ZNF485, ZNF503, ZNF528, ZNF555, ZNF567, ZNF585B, ZNF610, ZNF639, ZNF669, ZNF689, ZNF709, ZNF765, ZNF791, ZNF93, ZPR1, ZSCAN22

Column: elife00726s001.docx-1-Transcription_factors_2
Genes (149): AEBP2, ARID3B, ATF2, ATOH7, BARX2, BHLHE40, BRPF3, BTBD1, CBFA2T3, CBX2, CEBPG, CERS4, CHURC1, CNOT3, CREB5, CSRP1, DIDO1, DMRT2, DMTF1, EBF2, EBF4, ELF4, ELL, EOMES, ETS1, FOSB, FOXJ1, FOXP3, GATA5, GLIS2, GTF2I, H2AC18, HCFC2, HDAC4, HEXIM1, HMGN1, HOXA6, HOXA9, HOXC11, HOXD9, HSBP1, IKZF3, IRF4, ISL2, JADE1, KAT2B, KLF4, KLHL3, LBX1, LIMD1, LMO1, MAGEB1, MAZ, MDFI, MED8, MEIS2, MIER1, MNAT1, MPLKIP, MTPAP, MYEF2, NCALD, NFATC3, NFIX, NFKBIA, NKX2-5, NR0B1, NR2E1, NR5A2, OCEL1, OLIG2, PATZ1, PFDN5, PITX3, POLR1H, POU1F1, PPARA, PRDM4, PRRX2, PTGER3, RARG, RCVRN, RFX5, RNF115, RUNX1T1, SALL4, SCML4, SIAH1, SIX5, SMARCC1, SNF8, SOX7, SPEG, SPIC, ST18, SUPT4H1, TAF1A, TBR1, TCEAL2, TCERG1L, TCF15, TCFL5, TFAM, TFDP1, THAP4, TLE5, TOX, TRAK1, TRIM26, TSC22D3, VDR, VGLL3, YAF2, ZBTB12, ZBTB14, ZBTB18, ZBTB34, ZBTB35, ZBTB6, ZCCHC7, ZFP82, ZIM3, ZNF101, ZNF155, ZNF18, ZNF20, ZNF221, ZNF26, ZNF280B, ZNF317, ZNF34, ZNF383, ZNF410, ZNF440, ZNF462, ZNF486, ZNF507, ZNF529, ZNF556, ZNF57, ZNF587, ZNF613, ZNF641, ZNF670, ZNF69, ZNF71, ZNF766, ZNF8, ZSCAN4

Column: elife00726s001.docx-1-Transcription_factors_3
Genes (150): AFF4, AGFG2, ARNT, ATF3, ATRX, BATF, BLOC1S1, BTF3, CALCOCO1, CBFB, CDX1, CEBPZ, CIAO1, CREBL2, CSRP2, DLX1, DNAJC2, E2F2, EDF1, ELF5, ELL3, EP400, ETS2, EVX2, FOSL1, FOXJ2, FOXP4, GATAD1, GLRX2, GTF2A1, GTF2F1, GTF2IRD1, H2AC20, HCLS1, HEY1, HMGN2, HOXA2, HOXA7, HOXC4, HPCAL1, HSF2BP, IKZF4, IRF5, IVNS1ABP, KAT5, KLF5, KLHL36, KLHL41, LBX2, LMO2, LMO4, MAGEB2, MECOM, MED16, MEIS3, MEN1, MIER2, MNDA, MXD1, MYF6, NCOA3, NELFB, NFATC4, NFKB1, NFKBIZ, NKX2-8, NR0B2, NR2E3, NR6A1, OLIG3, OPTN, PAX1, PBRM1, PHB2, PHF21A, PKNOX1, POU2F1, PPARD, PRDM5, PSIP1, PYGO2, RAX2, REL, RFX6, RNF135, RUNX3, SAP30, SEMA4A, SIAH2, SLC30A9, SLX4, SMARCC2, SNRNP27, SOX8, SRA1, SREBF1, STAT1, SUPT5H, TAF1B, TBX19, TCERG1, TEAD1, TFAP2A, TFDP2, TGFB1, THAP5, TLX1, TOX2, TRIM28, TRIP10, TSC22D4, VENTX, VHL, YBX1, ZBTB16, ZBTB37, ZBTB7A, ZCCHC8, ZFP2, ZFP69B, ZFP90, ZKSCAN1, ZNF132, ZNF157, ZNF180, ZNF200, ZNF222, ZNF239, ZNF263, ZNF280D, ZNF319, ZNF343, ZNF384, ZNF414, ZNF443, ZNF467, ZNF490, ZNF510, ZNF530, ZNF557, ZNF571, ZNF592, ZNF614, ZNF671, ZNF691, ZNF710, ZNF77, ZNF808, ZRANB2, ZSCAN5A

Column: elife00726s001.docx-1-Transcription_factors_4
Genes (149): AHR, AHRR, ANP32A, ARNT2, ATF4, BATF2, BCL11B, BLZF1, CAND1, CAPN15, CCDC71, CDX4, CEP250, CITED4, CORO1A, CREM, CSRP3, DLX3, DPF1, E2F3, ECD, EGLN1, ELK1, ENTREP3, EPAS1, EPC1, ETV1, FOSL2, FOXL1, FOXS1, GATAD2A, GLYR1, GTF2A2, GTF3C2, HDAC8, HEY2, HMGN5, HOXB1, HOXC12, HOXC5, HSF1, IKZF5, IRF6, KLF7, KLHL4, KLHL40, LCORL, LMO3, LMX1A, MAGEB3, MED1, MED17, MEOX1, MIER3, MLF1, MNT, MXD3, MYNN, NACC1, NCOA4, NEUROD1, NFE2, NFYA, NKAP, NR1D1, NR2F1, NRBF2, ONECUT2, OTUD7B, PAX3, PBX2, PHF3, PHOX2A, PKNOX2, POU2F2, PPARG, PRDM9, PURA, RBBP4, RBBP5, RELA, RFXANK, RNF138, RXRA, SAP30BP, SETBP1, SIN3B, SMAD1, SMAD9, SMARCE1, SOX10, SOX9, SREBF2, SSRP1, STAT2, TAF5L, TBX2, TCEAL9, TCF12, TEAD2, TFAP2B, TFE3, TGFB1I1, THRA, TOX4, TRERF1, TRIM31, TRIP13, TSNAX, VPS4B, YBX2, ZBTB2, ZBTB39, ZBTB7B, ZCCHC9, ZFP28, ZFP91, ZKSCAN3, ZNF114, ZNF133, ZNF16, ZNF182, ZNF202, ZNF223, ZNF24, ZNF264, ZNF281, ZNF32, ZNF345, ZNF385A, ZNF415, ZNF444, ZNF468, ZNF491, ZNF511, ZNF544, ZNF558, ZNF573, ZNF593, ZNF615, ZNF644, ZNF672, ZNF692, ZNF711, ZNF771, ZNF81, ZNF875, ZSCAN1, ZW10

Column: elife00726s001.docx-1-Transcription_factors_5
Genes (150): AIFM1, AIRE, APBB1, ATF5, BATF3, BMAL1, BMI1, BTBD3, CCDC88B, CCNE1, CEBPA, CHD4, CNOT6, COPS2, CPSF4, CRX, CTBP1, DLX4, DPF2, E2F4, EGR2, ELK3, ERF, ETV3, EYA1, FEZF2, FOXA1, FOXL2, FUBP3, GATAD2B, GMEB1, GTF2B, GTF3C3, HDX, HEYL, HLF, HNF1B, HOXB13, HOXC6, HOXC9, HSF2, IFT172, ILF2, IRF8, KBTBD7, KDM5C, KLF8, KLHL6, KRABD4, KRABD5, LDOC1, LMX1B, MAFB, MAGEB4, MED21, MED23, MEOX2, MITF, MSC, MXD4, MYBBP1A, MYOD1, NEUROD2, NFE2L1, NFYB, NMI, NR1D2, NR2F2, NRF1, OTP, PAX4, PCGF3, PHTF1, PIAS4, PLAG1, PLRG1, POU2F3, PPIE, PREB, PRICKLE3, PURG, RASSF7, RBBP9, RBM4, RELB, RHOXF1, RNF141, RXRB, SATB2, SFMBT1, SIRT1, SKIC8, SMAD2, SNAI1, SOX12, SP100, SRF, SSX2IP, STAT3, SUPT20H, TAF6, TBX20, TBXT, TCF19, TEAD3, TFAP2C, TFEB, THRB, THRSP, TP53, TRIM32, TRIP6, TTF2, UBE2K, VPS72, YEATS4, ZBTB20, ZBTB4, ZBTB9, ZCRB1, ZFP3, ZFPL1, ZKSCAN5, ZNF134, ZNF160, ZNF184, ZNF205, ZNF224, ZNF248, ZNF266, ZNF287, ZNF322, ZNF35, ZNF385B, ZNF416, ZNF445, ZNF471, ZNF493, ZNF512B, ZNF547, ZNF559, ZNF574, ZNF596, ZNF621, ZNF649, ZNF695, ZNF773, ZNF821, ZSCAN12, ZXDC

Column: elife00726s001.docx-1-Transcription_factors_6
Genes (151): ALX1, ALX4, ATAD3B, ATF6, BAZ2B, BMAL2, BNC1, CASTOR1, CCNC, CCNH, CHRAC1, CRABP2, CREB1, CRY1, CTR9, DAXX, DLX2, DLX5, DR1, E2F7, EGR3, ELK4, ERG, ETV4, EYA3, FEV, FHL2, FOXA2, FOXM1, FOXN1, GRHL1, GTF2E1, GTF3C5, HEMK1, HHEX, HLX, HNF4A, HOXB2, HOXC8, HSF4, IL31RA, ILF3, IRF9, KCNH6, KDM5D, KLF1, KLHL28, KLHL42, KLHL8, LEF1, MAFF, MAGEA12, MAGEB6, MED24, MED27, MESP1, MKX, MSX1, MXI1, MYCBP, MYOG, NEUROD4, NFE2L2, NFYC, NPDC1, NR1H2, NR2F6, NUCB1, OTUD4, PAF1, PAX5, PBX4, PDLIM5, PIAS1, PLAGL1, PMF1, POU3F2, PPP1R13L, PSMC2, RBM4B, RCOR2, RFPL3, RGCC, RING1, RNF2, RXRG, SCAND1, SIRT2, SMAD3, SNAI2, SOX13, SP110, SRSF7, SRY, STAT4, SUFU, TADA2A, TAF7, TBX21, TCF21, TEAD4, TFAP2D, TFEC, TIAL1, TLE1, TP73, TRIM34, TSFM, TULP1, TUT4, UBP1, VSX2, WWTR1, YY1, ZBTB21, ZBTB22, ZBTB43, ZDHHC1, ZFP30, ZHX1, ZMYM3, ZMYND8, ZNF136, ZNF165, ZNF207, ZNF225, ZNF25, ZNF267, ZNF350, ZNF385D, ZNF426, ZNF446, ZNF473, ZNF496, ZNF513, ZNF548, ZNF560, ZNF576, ZNF597, ZNF622, ZNF653, ZNF677, ZNF697, ZNF74, ZNF777, ZNF827, ZNF83, ZSCAN16, ZSCAN26, ZSCAN31, ZZZ3

Column: elife00726s001.docx-1-Transcription_factors_7
Genes (149): AMOT, ASCC1, ATF6B, ATN1, BACH1, BBX, BOD1L1, BTBD6, CCNL1, CDKL5, CITED1, CREB3, CREG1, DCAF7, DCP1A, DLX6, DRAP1, E2F8, EHF, ELL2, ESR1, ETV5, EYA4, FIZ1, FOXA3, FOXN2, GABPA, GBX2, GFI1, GRHL2, GTF2E2, HES1, HIC2, HMBOX1, HOMEZ, HOXB5, HOXD1, HSFX1, ID1, ID4, ING1, IRX2, ITGB3BP, JDP2, KAT7, KCNIP2, KLF10, KLHL1, KRABD3, LHX2, MAFG, MAGEA2B, MAGEC2, MED26, MED30, MET, MIS18BP1, MLLT3, MSX2, MYB, NAB1, NEUROD6, NFE2L3, NHLH1, NME1, NR1H3, NR3C1, NRG1, NUFIP1, OTX1, PASD1, PAX6, PDS5B, PIAS3, PLAGL2, POLR3E, POU3F3, PQBP1, PRDM16, PRKRIP1, RBFOX2, RCOR1, RFWD3, RLIM, RNF4, RRN3, RYBP, SHOX, SKI, SMAD4, SNAI3, SOX15, SP140L, SSBP2, STAT5A, SUPT3H, TADA3, TAF7L, TBX22, TCF3, TECPR1, TFAP2E, TFPT, TIMELESS, TLE2, TRIM13, TRIM40, TSG101, TULP4, UNKL, WBP11, YBX3, YWHAH, ZBED1, ZBTB25, ZBTB44, ZCCHC13, ZEB2, ZFP36, ZHX2, ZKSCAN7, ZMYM5, ZNF106, ZNF189, ZNF213, ZNF226, ZNF250, ZNF296, ZNF324, ZNF354A, ZNF394, ZNF432, ZNF449, ZNF48, ZNF497, ZNF514, ZNF549, ZNF563, ZNF577, ZNF599, ZNF623, ZNF655, ZNF680, ZNF7, ZNF75A, ZNF784, ZNF800, ZNF830, ZSCAN18

Column: elife00726s001.docx-1-Transcription_factors_8
Genes (150): APLP2, ASCL1, ASH2L, ATF7, AVEN, BAD, BCL11A, BRD3, BTG3, CCNT1, CDX2, CFAP20, CITED2, CREB3L1, CRIP1, CTCF, DDIT3, DGCR6L, DMBX1, DTX1, E2F1, EMX1, ESR2, ETV7, FHL1, FKBP1A, FOXC2, FOXN3, GATA1, GFI1B, GRHL3, GTF2F2, HAND1, HES2, HIF1A, HMG20A, HOXA1, HOXB6, HOXD10, HSFY1, ID2, IRX3, JARID2, KCNIP4, KEAP1, KLF11, KLHL12, L3MBTL1, LHX4, LSR, MAGEA3, MAGEA4, MAGED1, MED28, MED4, METTL3, MLLT6, MTA1, MYBL2, MYT1, NAB2, NANOG, NEUROG2, NFIA, NHLH2, NME2, NR1I2, NR3C2, NRIP1, NSD2, OTX2, PAWR, PAX7, PCGF2, PDX1, PER1, PIM3, PMS1, POU2AF1, POU4F3, PRDM1, RAB18, RBMY1J, RCOR3, REPIN1, RFX1, RORA, SAP18, SCAPER, SHOX2, SKIL, SMAD5, SMARCA2, SNAPC2, SOX2, SP2, SSBP3, STAT5B, TAF1, TAF9, TBX3, TCF4, TEF, TFAP4, TGIF1, THAP12, TLE3, TLX2, TONSL, TRIM16, TRIM69, TULP2, TWIST1, USF1, ZBED2, ZBTB26, ZBTB46, ZCCHC14, ZFAND3, ZFP36L2, ZHX3, ZMYM6, ZNF112, ZNF138, ZNF169, ZNF19, ZNF215, ZNF253, ZNF273, ZNF3, ZNF326, ZNF354C, ZNF396, ZNF433, ZNF45, ZNF480, ZNF518A, ZNF521, ZNF550, ZNF564, ZNF581, ZNF606, ZNF625, ZNF658, ZNF683, ZNF75D, ZNF785, ZNF84, ZSCAN2, ZSCAN25

Column: elife00726s001.docx-1-Transcription_factors_9
Genes (151): ARFGAP2, ARHGAP35, ASCL2, ATG4B, BANP, BCL6, BRD9, C19orf25, CALR, CD80, CEBPB, CIZ1, CREB3L2, CRIP2, CTNNB1, DDRGK1, DEPP1, DMAP1, DMRT1, DTX2, E2F5, ELF1, EN2, ESRRA, EVX1, FHL3, FLI1, FOXF1, FOXO3, FOXO4, GATA2, GLI1, GTF2H2, HAND2, HES4, HIF3A, HLTF, HMGA1, HOXA10, HOXB7, HOXD3, HSFY2, ID3, IRF1, IRX4, KDM3B, KDM4C, KLF12, KLHL13, L3MBTL4, LHX5, LYL1, MAGEA6, MAGED4, MAGEE1, MED31, MEF2A, MTA2, MYC, MZF1, NBR1, NEUROG3, NFATC2, NFIB, NKRF, NKX3-2, NPAS1, NR1I3, NR4A1, NRIP3, OSR2, OVOL1, PAX8, PCBD1, PGBD1, PIR, POGZ, POU5F1, PRDM10, PRKAR1A, PROP1, RAN, RBPJ, RFX2, RNF112, RORB, SAFB, SCAND3, SCMH1, SEC14L2, SIM2, SLTM, SNAPC4, SOX21, SPDEF, SSX2, STAT6, TAF10, TAF12, TARP, TBX5, TCF7, TDP2, TERF1, TFB2M, TGIF2, TLE6, TLX3, TRIM22, TRIP4, TULP3, TWIST2, USF2, WT1, ZBED5, ZBTB3, ZBTB48, ZCCHC2, ZFAND5, ZFP37, ZFP62, ZIC3, ZKSCAN8, ZMYND11, ZNF140, ZNF174, ZNF217, ZNF23, ZNF256, ZNF274, ZNF300, ZNF331, ZNF358, ZNF398, ZNF483, ZNF501, ZNF519, ZNF524, ZNF551, ZNF565, ZNF582, ZNF607, ZNF626, ZNF664, ZNF684, ZNF706, ZNF76, ZNF789, ZNF85, ZSCAN20, ZSCAN32

Column: elife00726s001.docx-2-Supplementary_file_1C_Transcription_factors_and_cofactors_binding_to_methylated_DNA_motif_s; elife00726s001.docx-2-TF_hit
Genes (47): ARID3B, ARNT2, ASH2L, ATF6B, BCL3, CALR, CERS4, CRX, DIDO1, E2F3, E2F6, FEZF2, FOXC1, GATA3, GATA4, GTF2F1, HOXA5, HOXA9, KEAP1, KLF4, MEF2A, NFATC1, NFIC, NPAS2, NRF1, PHF21A, PMS1, PPARG, RBPJ, RNF138, RXRA, SCAPER, SIRT1, SMAD4, SSRP1, SUB1, TFAP2A, TGIF1, ZCCHC7, ZKSCAN5, ZMYM3, ZNF114, ZNF22, ZNF28, ZNF416, ZNF461, ZNF695
